Gene lists read by software from the paper's tables and supplementary files (Rummagene). Names were converted to human gene symbols, whatever the organism studied; row order is not kept.

Genes (7): EPCAM, CD1C, CD14, CMA1, SLAMF7, FAP, PECAM1
Column: MOL2-17-611-s004.xlsx-1-Unnamed_2
Caption: including major cluster, subcluster, corresponding marker genes, and cell numbers were addressed in Tables **S2**  Table S2. Markers of cell type and subtypes  Click here for additional data file

Genes (8): CD3D, VWF, CD163, PDPN, CD207, KRT19, MS4A2, CD79A
Column: MOL2-17-611-s004.xlsx-1-Unnamed_3
Caption: including major cluster, subcluster, corresponding marker genes, and cell numbers were addressed in Tables **S2**  Table S2. Markers of cell type and subtypes  Click here for additional data file

Genes (8): TPSAB1, CD68, CLEC9A, COL1A2, KRT7, CD3E, BLNK, ENG
Column: MOL2-17-611-s004.xlsx-1-Unnamed_4
Caption: including major cluster, subcluster, corresponding marker genes, and cell numbers were addressed in Tables **S2**  Table S2. Markers of cell type and subtypes  Click here for additional data file

Genes (8): LILRA4, KRT18, FCRL5, FCGR2A, CD3G, DCN, PLVAP, TPSB2
Column: MOL2-17-611-s004.xlsx-1-Unnamed_5
Caption: including major cluster, subcluster, corresponding marker genes, and cell numbers were addressed in Tables **S2**  Table S2. Markers of cell type and subtypes  Click here for additional data file

Genes (8): CD79A, CCL17, CSF1R, SELE, KRT1, FGFBP2, COL3A1, CPA3
Column: MOL2-17-611-s004.xlsx-1-Unnamed_6
Caption: including major cluster, subcluster, corresponding marker genes, and cell numbers were addressed in Tables **S2**  Table S2. Markers of cell type and subtypes  Click here for additional data file

Genes (5): CD40, COL6A1, XCL1, CD79B, DMKN
Column: MOL2-17-611-s004.xlsx-1-Unnamed_7
Caption: including major cluster, subcluster, corresponding marker genes, and cell numbers were addressed in Tables **S2**  Table S2. Markers of cell type and subtypes  Click here for additional data file

Genes (5): KRT6C, CD80, FCGR3A, MS4A1, LUM
Column: MOL2-17-611-s004.xlsx-1-Unnamed_8
Caption: including major cluster, subcluster, corresponding marker genes, and cell numbers were addressed in Tables **S2**  Table S2. Markers of cell type and subtypes  Click here for additional data file

Genes (14): GNLY, CD8B, CD4, KLRD1, CD247, CD3D, KLRC2, FGFBP2, CXCL13, IL7R, GZMB, STMN1, FOXP3, CD8A
Column: MOL2-17-611-s004.xlsx-2-Unnamed_2
Caption: including major cluster, subcluster, corresponding marker genes, and cell numbers were addressed in Tables **S2**  Table S2. Markers of cell type and subtypes  Click here for additional data file

Genes (20): PDCD1, CCR7, TNFRSF4, GNLY, GZMK, CXCL13, IL2RA, FCER1G, UBE2C, IL7R, TYMS, CD69, KLRF1, CTLA4, GZMB, CD4, CD8A, CXCR4, TUBA1B, ALOX5AP
Column: MOL2-17-611-s004.xlsx-2-Unnamed_3
Caption: including major cluster, subcluster, corresponding marker genes, and cell numbers were addressed in Tables **S2**  Table S2. Markers of cell type and subtypes  Click here for additional data file

Genes (20): NKG7, H4C3, IL7R, CD8B, CD40LG, GNLY, GZMB, ZBED2, CD4, CXCL13, GZMH, CXCR4, CCL4, MKI67, KLRF1, CD8A, LTB, KLRD1, CKS1B, TIGIT
Column: MOL2-17-611-s004.xlsx-2-Unnamed_4
Caption: including major cluster, subcluster, corresponding marker genes, and cell numbers were addressed in Tables **S2**  Table S2. Markers of cell type and subtypes  Click here for additional data file

Genes (17): KLRC1, GZMM, TUBB, UBE2C, TNFRSF18, GZMA, ICOS, LAG3, IL2RA, HAVCR2, TCF7, FGFBP2, NUSAP1, NKG7, CD2, KLRD1, CST7
Column: MOL2-17-611-s004.xlsx-2-Unnamed_5
Caption: including major cluster, subcluster, corresponding marker genes, and cell numbers were addressed in Tables **S2**  Table S2. Markers of cell type and subtypes  Click here for additional data file

Genes (12): JUNB, CENPF, LAG3, MKI67, ICOS, GZMB, CCL4, CTLA4, PCNA, CST7, FCGR3A, NKG7
Column: MOL2-17-611-s004.xlsx-2-Unnamed_6
Caption: including major cluster, subcluster, corresponding marker genes, and cell numbers were addressed in Tables **S2**  Table S2. Markers of cell type and subtypes  Click here for additional data file

Genes (8): NUSAP1, ITM2C, RGS1, HMGB2, HAVCR2, KLRF1, ANXA1, TOP2A
Column: MOL2-17-611-s004.xlsx-2-Unnamed_7
Caption: including major cluster, subcluster, corresponding marker genes, and cell numbers were addressed in Tables **S2**  Table S2. Markers of cell type and subtypes  Click here for additional data file

Genes (5): MKI67, TYMS, CCL4L2, ASPM, GZMH
Column: MOL2-17-611-s004.xlsx-2-Unnamed_8
Caption: including major cluster, subcluster, corresponding marker genes, and cell numbers were addressed in Tables **S2**  Table S2. Markers of cell type and subtypes  Click here for additional data file

Genes (19): LYZ, CCL2, CFD, UBE2C, SELENOP, MARCO, STMN1, CCL19, CCL18, CXCL9, FTL, CD1C, FCER1A, CXCL8, FCN1, CXCL10, APOE, S100A8, SPP1
Column: MOL2-17-611-s004.xlsx-3-Unnamed_4
Caption: including major cluster, subcluster, corresponding marker genes, and cell numbers were addressed in Tables **S2**  Table S2. Markers of cell type and subtypes  Click here for additional data file

Genes (19): FCN1, TMSB4X, TUBA1B, FCER1A, S100A2, FTL, LTB, MIF, CXCL11, GAPDH, CCL18, MT2A, FABP4, PLTP, BIRC5, CCL7, G0S2, CCL22, VCAN
Column: MOL2-17-611-s004.xlsx-3-Unnamed_5
Caption: including major cluster, subcluster, corresponding marker genes, and cell numbers were addressed in Tables **S2**  Table S2. Markers of cell type and subtypes  Click here for additional data file

Genes (17): CTSL, BIRC3, CHI3L1, S100A9, MCEMP1, GPNMB, GBP1, RRM2, APOC1, CLEC10A, MIF, TOP2A, FUCA1, TMSB10, CCL20, S100A8, GAPDH
Column: MOL2-17-611-s004.xlsx-3-Unnamed_6
Caption: including major cluster, subcluster, corresponding marker genes, and cell numbers were addressed in Tables **S2**  Table S2. Markers of cell type and subtypes  Click here for additional data file

Genes (15): IL1RN, CD1C, PLTP, GPNMB, CTSL, CALHM6, VCAN, UBE2C, FCN1, LDHA, SLAMF7, CD1E, FSCN1, MKI67, S100A12
Column: MOL2-17-611-s004.xlsx-3-Unnamed_7
Caption: including major cluster, subcluster, corresponding marker genes, and cell numbers were addressed in Tables **S2**  Table S2. Markers of cell type and subtypes  Click here for additional data file

Genes (13): CXCL10, ANGPTL4, CTSZ, TOP2A, HMGN2, VCAN, CCL18, CCL17, SELENOP, ISG20, S100A9, CXCL1, CCR7
Column: MOL2-17-611-s004.xlsx-3-Unnamed_8
Caption: including major cluster, subcluster, corresponding marker genes, and cell numbers were addressed in Tables **S2**  Table S2. Markers of cell type and subtypes  Click here for additional data file

Genes (8): IFI27, CDKN3, IL1A, CCL17, TIMP1, S100A9, MKI67, CTSZ
Column: MOL2-17-611-s004.xlsx-3-Unnamed_9
Caption: including major cluster, subcluster, corresponding marker genes, and cell numbers were addressed in Tables **S2**  Table S2. Markers of cell type and subtypes  Click here for additional data file

Genes (22): CCL20, ATF3, SFTPA2, CAPSL, REG1B, SFTPC, IRAG2, CA1, S100A6, CA7, CHGB, BEST2, LYZ, AGER, SFTPA1, LGR5, S100A2, TMSB10, BIRC5, MYC, S100P, FOXJ1
Column: MOL2-17-611-s004.xlsx-4-Unnamed_2
Caption: including major cluster, subcluster, corresponding marker genes, and cell numbers were addressed in Tables **S2**  Table S2. Markers of cell type and subtypes  Click here for additional data file

Genes (21): SH2D6, SFTPA1, COMMD6, REG1A, RFX2, PSCA, MIF, SFTPD, TYMS, ANXA2, MUC2, UBE2C, BEST4, DNAAF1, SFTPC, DCDC2B, CA2, PTGS2, MYC, AZGP1, PSMA7
Column: MOL2-17-611-s004.xlsx-4-Unnamed_3
Caption: including major cluster, subcluster, corresponding marker genes, and cell numbers were addressed in Tables **S2**  Table S2. Markers of cell type and subtypes  Click here for additional data file

Genes (17): RPS21, LY6D, CDK1, CD74, KRT19, KRT17, REG3A, IGF2, SFTPA2, TMSB10, ITLN1, OTOP2, CCDC78, SFTPB, KCNE1, ROMO1, PRSS1
Column: MOL2-17-611-s004.xlsx-4-Unnamed_4
Caption: including major cluster, subcluster, corresponding marker genes, and cell numbers were addressed in Tables **S2**  Table S2. Markers of cell type and subtypes  Click here for additional data file

Genes (14): SFTPD, ENO1, NME1, CDC20, C4BPA, DEFA6, NAPSA, MKI67, HSPA1A, SERPINA1, MUC16, SFTPB, SPINK4, CA4
Column: MOL2-17-611-s004.xlsx-4-Unnamed_5
Caption: including major cluster, subcluster, corresponding marker genes, and cell numbers were addressed in Tables **S2**  Table S2. Markers of cell type and subtypes  Click here for additional data file

Genes (9): SFTPA2, EIF5A, CKS1B, ALOX5AP, GSN, LCN2, AGR2, SFTPB, MTDH
Column: MOL2-17-611-s004.xlsx-4-Unnamed_6
Caption: including major cluster, subcluster, corresponding marker genes, and cell numbers were addressed in Tables **S2**  Table S2. Markers of cell type and subtypes  Click here for additional data file

Genes (6): SFTPD, AZGP1, PKM, KLK1, CDKN3, DEFA5
Column: MOL2-17-611-s004.xlsx-4-Unnamed_7
Caption: including major cluster, subcluster, corresponding marker genes, and cell numbers were addressed in Tables **S2**  Table S2. Markers of cell type and subtypes  Click here for additional data file

Genes (1445): CYP4F3, MGAT1, ATP2B1, GK2, UAP1, GPX5, HPRT1, IDI2, SLC25A2, NSDHL, PDE6H, HS3ST4, PXDN, PTGDS, PNLIPRP2, PIK3CB, ATP6V1G3, NDST4, SLC26A8, RDH12, NDUFS1, B3GALT4, SLC26A7, AHCYL1, RFK, GUK1, SLC2A1, PDE6C, SLC7A9, LDHD, ALG10, PLA2G2A, GCAT, SLC8A1, NADSYN1, NDST2, FUT8, PYCR3, DDO, CRAT, TKT, GPD2, CHST12, SLC26A9, FPGT, ODC1, CDO1, LTC4S, PYGL, SLC46A1, MGAT5, CSGALNACT1, SLC19A3, DHODH, ATP5MC1, MIOX, AK5, SLC5A6, DCTD, GK3, RENBP, EPX, SLC2A3, UROC1, CA7, ECHS1, PCYT1B, SPCS3, EHHADH, RDH8, PPAT, PTGIS, CKM, GRHPR, DOT1L, SLC36A1, SLC17A7, HS3ST3B1, CBR1, SLCO1B1, GDA, PDE11A, SLC5A10, LIPG, SMPD3, SLC25A3, B4GALT5, SMS, TKTL1, CYP2F1, AGL, COX4I1, SLC4A8, SLC2A7, MVD, SLC20A1, SLC3A2, ENTPD4, P4HA1, FCSK, SLC6A9, NDUFAB1, PIGL, GAA, PDE4D, UCK1, CYP51A1, ADH5, AOC3, PAH, SLC34A1, ADH7, MLYCD, EXTL3, SLC24A2, ALDOA, STS, SLC2A9, AADAT, AQP8, HSD17B12, CNDP1, GUSB, ETNK1, SLC29A3, IDUA, ITPKC, HSD17B2, AGMAT, GLS, PDE8B, CYP3A5, CHST7, CEPT1, SLC4A5, SLC23A1, ADCY8, UROS, NDUFB6, NDUFC2, MGAM, QTGAL, XYLT1, UGCG, SLC26A4, INPP5E, NAGK, IDH3G, CPS1, ACOT12, UPB1, UAP1L1, PRDX3, DMGDH, ST3GAL1, HSD17B8, SLC25A11, RDH16, RDH11, NDUFS7, DOLPP1, CHST4, GUCY2C, ITPKA, ACOX2, TET3, SLC38A2, RRM2, PIGV, NANS, PAFAH1B3, SLC25A19, PHGDH, TECR, SLC24A1, COX7B2, DBH, ALDH18A1, SLC17A2, LRAT, PTDSS2, SLC2A10, NDUFA11, SLC5A12, SLC5A11, ARSA, ABCB11, CHST11, PLA2G2F, PRPS1, HIBCH, HACD3, SLC6A13, NDUFA6, SLC9A7, ATP1A1, ENPP2, SLC32A1, SLC33A1, HAGHL, GPAM, SLC6A5, CTH, SLC25A1, GALNT9, AQP9, HSD3B2, DPM1, ADSS2, AGPAT3, SLC2A11, SLC25A15, HLCS, ETFA, ATP6V1E1, ELOVL3, ADCY4, SLC37A4, PFKP, ACOX1, BCAT2, SLC6A14, SETDB1, SDHC, GLCE, CHKA, TET1, CHKB, ECHDC2, ATP5F1B, PIK3C2A, ST3GAL2, PDE1B, PTGES, LCT, PLA2G5, GCDH, TK2, ALAD, UROD, SLC6A3, GGT1, ADCY3, ADCY9, SLC25A6, ALOX5, ATP5F1C, GSTZ1, SLC4A3, PLPBP, KYNU, FBP2, B3GNT6, SLC18A3, SDHD, PLCB2, ST3GAL3, ALDOB, DPYSL3, ACSL3, MCCC2, NT5C, THNSL1, CYP11B1, ACSL4, SGSH, SLC25A13, CHIT1, FH, ST6GALNAC2, NT5M, PFKFB1, CYP2A6, PLCD4, TGDS, PXDNL, INPP4B, PTGS1, C1GALT1, SI, ATP1A4, SLC38A4, PDE8A, DPYD, MAOA, CDA, NDUFS6, GPX6, SLC19A2, NDUFC1, GLUD2, AGPAT2, SLC13A4, TXNRD2, CLYBL, NNT, MPST, GCK, ST6GALNAC3, DLAT, B3GALT5, ELOVL4, CBS, ACO1, GALNT14, AK2, ADK, LGALS13, ALDH1A1, GALNT6, ALG1, PIK3R1, NDUFV1, COX7A1, SLC1A3, SGPL1, SLC7A8, ST3GAL4, PTGS2, MCCC1, ADA, IMPA2, SOD3, OPLAH, PRDX1, SLC35B4, PAPSS1, TRDMT1, B3GNT8, SLC2A5, SLC25A22, RRM1, HMBS, COX6C, MAT1A, SLC25A4, FUT9, ACP1, ITPKB, ACSL5, MANSC1, GCH1, ABCC1, SORD, AKR1C1, ADH1B, ATP6V1G1, INMT, CYBRD1, ENTPD3, ISYNA1, NDUFA9, PGK2, ACAD11, PLA2G7, ARG1, PIGW, MAT2A, NDUFV2, HAAO, SLC17A3, RDH5, NDUFS2, TBXAS1, ACSS1, ACYP1, IMPA1, SGPP1, AK3, B4GALNT1, SLC4A7, CYP19A1, ATP1B3, LPO, SRD5A1, CYP2D6, SLC27A5, AKR7A2, COX8C, PGLS, SLC2A12, GPAA1, GAPDHS, ATIC, OTC, EBP, SC5D, CYC1, TET2, CA2, DGKZ, ATP6V1E2, BTD, PYGB, NOS3, GALNT5, CYP4A11, ACADM, ATP6V1A, TPI1, SLC1A1, B3GAT2, GALT, AGXT2, ATP2B3, NDUFB1, PAFAH1B2, PDE3B, GCNT1, GPX2, SLC1A7, CPT1B, AKR1B1, CYB5D1, B3GALNT1, AK7, GNPDA2, GUCY1A2, ADH6, NMNAT1, GALNT1, PLCL1, GPX4, PTDSS1, ACOX3, RPN1, SLC12A5, UCP2, CHAT, ALDH2, CYP4F12, ME3, COX6B2, P4HA2, NAGLU, COQ2, ACHE, CHST5, GALNT4, SLC9A5, ENPP3, PLCE1, GNS, PRDX6, PTGES2, HMGCL, SEPHS2, HEXA, SLC29A1, ALPG, B4GALT1, SLC22A2, EXT2, LIPF, ALDH3B1, SLC2A8, CERT1, CANT1, ADHFE1, HACD2, VNN2, ELOVL5, FOLR1, CS, NME4, TUSC3, ACSM1, MDH2, HK3, SLC12A3, PHOSPHO1, MANBA, TCIRG1, SLCO2B1, SLC10A2, AMPD1, TALDO1, ST6GAL1, ATP6V1G2, NDUFB5, CYP4F8, SLC7A10, GAL3ST1, PIK3C3, SOAT1, BPNT1, PPA1, CHDH, BCKDHA, HSD3B7, CA12, HS6ST2, HCST, ACOT8, PDE4A, NMNAT2, ACACB, B3GNT3, CHPF, ATP1B4, DNMT1, PLCD3, CSGALNACT2, FASN, NMNAT3, GLUL, SLC35D2, HS3ST1, SLCO1B3, SRM, PGM1, PNPO, ATP5MC2, NUDT9, RDH14, PDE7A, PLCB3, SLC10A1, PDE6A, ATP5PF, UGT1A8, SLC2A13, CYP17A1, CKB, SLC26A3, SLC17A8, PSAT1, THTPA, PLA2G1B, SLC7A6, ATP1A2, DUT, GAMT, MDH1B, ATP2B4, P4HB, INPP4A, PLA2G10, FUT1, SLC27A3, FTMT, DLD, SLC27A1, DAO, DCXR, NDST3, ABCC3, FADS2, PIGO, LDHA, SLC14A1, PLCH1, GMPS, HNMT, AKR1D1, ATP1B2, KYAT1, NDUFB2, GBE1, GBA3, UPP1, NDUFB10, SLC34A3, NUDT2, AMT, SLC4A2, NME6, XDH, PPCS, UQCRQ, BCAT1, PAPSS2, GALNT12, DDOST, PRDX5, HMGCR, AICDA, NDUFA2, UEVLD, PLPP3, TAT, COX7C, SLC22A3, PDE7B, ABCA1, GALNT7, SPTLC1, NT5E, SQLE, SLC26A6, AGPAT5, SLC14A2, ENO3, KMO, HMGCS2, NDUFA10, UCK2, TDO2, SLC7A5, G6PC1, GMDS, FADS1, MGAT4B, ACADS, GALNT11, A4GNT, ST3GAL5, ASMT, PIK3C2B, SULT2B1, ASL, COX5B, NDUFS4, PLOD3, GCNT2, GPAT4, PIK3R2, COQ6, IDH3A, MTHFD1, PPOX, DTYMK, GALNT13, MGAT2, PMM1, SDHA, PDE1C, SLC6A8, SLC22A4, SHMT1, B4GALT3, B3GAT3, GYS2, OXCT1, CYP1A2, LIPC, SLC12A7, MAN2A2, ACADSB, CMAS, CYP7A1, SLCO4A1, PIPOX, SLC27A4, DGKB, PNMT, SLCO1C1, PIGT, DHFR, XYLT2, PCBD1, DPM2, FADS6, GSR, SDHB, SYNJ2, CERK, SLC2A6, ACYP2, CYP1B1, ACP2, CES2, FAHD1, PDXP, DNMT3B, SLCO3A1, CHST3, PLD2, DGAT1, TK1, ATP5PB, ECI1, ATP5MC3, HK2, ADCY5, ADCY6, DCK, SMOX, GPT2, ATP6V0B, PYCR1, DGKH, COMT, ACY3, PGS1, SLC7A7, MSMO1, SLC2A2, BCO1, ATP5PD, BPGM, PDE4B, RPE, CA5B, MCEE, GCNT4, DUOX2, AK1, FUCA2, AOX1, B3GNT5, GLUD1, AGPS, GATM, MAN2B1, UGDH, PLPP1, SLC35B2, SOD1, PLA2G6, HMOX2, SLC25A12, PTS, ATP6V0A4, PLCB1, MTHFS, BAAT, MPO, CA1, HK1, NPR2, SLC5A8, KMT2C, B4GALT2, ETFDH, DGKQ, GNPDA1, GCSH, HADHB, CYP2C9, SDR16C5, MAN2A1, SLC25A26, SLC9A1, GALK1, EXTL2, PDE6D, GGH, PIP5K1B, ALDOC, GMPPA, SLC6A1, ENTPD2, AGPAT4, CYP4F2, GYG2, SLC35D1, NNMT, SETDB2, UQCR10, GALNT15, MDH1, QDPR, CA14, UMPS, CPT1C, PEMT, PIK3CA, DGKI, SLC12A6, PDHA2, ADCY2, PNPLA4, UQCRB, CA6, FECH, SLC43A1, PIGG, PNLIP, SUOX, SLC13A3, ITPA, CYP1A1, ASAH1, HADHA, HPGDS, GGPS1, MAOB, SCLY, MAN1C1, UQCRC2, PIGH, MGAT3, DPAGT1, ELOVL1, HSD11B1, FAH, SLC26A11, GPI, ALG3, OXCT2, SLC8A2, ALDH6A1, SLC13A5, GCLC, RBKS, UGP2, BCKDHB, TECRL, ACSS2, CYP27A1, ALDH3B2, SLC12A2, TYMS, SLC17A6, SLC2A14, UGT1A10, PANK1, CHPT1, FLAD1, HS6ST1, ME1, NDUFS8, NDUFA13, PDE3A, CDS1, PKLR, NDUFB8, CHST2, ACAA1, ENTPD5, ASPA, SLC25A27, SCD, GBA1, GPX3, ACAD9, IDS, AHCYL2, GPX7, CA9, LPL, NDUFA12, ADCY1, SLC35C1, LALBA, PDHX, GNE, PLCZ1, PFKL, NDUFA7, PDHA1, PANK4, RHAG, COX8A, GLDC, DPYS, SLC13A2, CHSY1, SLC9A2, DGAT2, CHPF2, GNMT, SLC5A2, SLC5A5, SLC25A14, ATP1A3, ADSL, AMPD3, SLC5A9, SULT1A3, ATP5F1A, CPOX, STARD3, LDHAL6A, PGAM1, SLC2A4, G6PC2, NAGS, LCAT, GLS2, MOGAT2, SLC17A5, GSTM1, PHYH, SUV39H1, SLC25A5, SLC4A1, SLC13A1, CYP46A1, ETFB, SLC38A5, AACS, SLC28A3, ATP5F1E, CAT, HAO2, DAD1, ST8SIA5, HS3ST6, SLC28A1, CPT2, SLC24A4, FBP1, ATP6V0D2, ADSS1, SLC3A1, CHST13, ACAT1, PGK1, ST8SIA1, GLA, GMPPB, PIGX, AUH, RDH13, NDUFB7, SLC7A1, SLC25A10, ATP10A, COX6A1, BHMT, SLC16A8, BDH1, SUCLG2, INPP5D, ALDH1A2, ASS1, NEU1, CA5A, PIK3CD, PKM, ENTPD1, CYP11B2, TST, INPP5B, PFKM, SLC17A4, FDPS, HMGCLL1, PIGA, PIP5K1C, ADCY10, ALPL, NDUFA1, PAFAH1B1, ATP6V1C2, GUCY1A1, NME3, HS2ST1, PFKFB3, ATP4A, PFKFB2, SLC16A7, PLCG1, PDE10A, PMVK, SLC1A4, ECH1, CHST6, ADH4, PPA2, PYGM, SLC7A2, PCK2, MCAT, SLC38A1, MTMR3, PIP5K1A, GLB1, TMLHE, SLC16A10, ARG2, FOLR3, SLC16A1, PANK3, HS3ST5, CYP3A4, ACY1, IREB2, UXS1, SLC5A1, INPP5A, COX4I2, SLC26A1, ACLY, DPM3, CAD, MAN1A2, FUT3, PISD, GAD2, OGDH, HSD17B1, ACSL1, OAT, ALOX15B, ADH1A, ATP6V1B1, COQ7, SLC26A2, HAS3, PGD, ATP5ME, SLC15A2, DNMT3L, PPCDC, SLC23A2, HAS1, ELOVL2, UGT2B4, MTHFR, MTAP, CROT, PCCB, SLC6A12, IDH1, UGT2B7, TXNRD1, ATP6V0C, SLC25A16, SULT2A1, ATP5MF, CA4, B3GNT2, LDHB, PLCD1, GALNT2, UQCRC1, MOGS, MAN2C1, CKMT2, CYP21A2, PDE5A, COX6B1, GALK2, ATP6V1F, UCP3, XYLB, TKTL2, TPH1, GSS, ST6GALNAC1, HAS2, MGLL, SLC6A11, HGD, BLVRA, B3GNT7, APRT, SLC35A1, CLC, COASY, EXT1, ATP6V1C1, HSD11B2, UPP2, CHST1, AHCY, PSPH, COQ3, FTCD, IDI1, CRLS1, B3GALT6, SLC29A2, IMPDH2, SLC7A3, CYP2A13, SLC28A2, PANK2, TDG, NDUFV3, PFAS, ETNPPL, HDC, RPIA, PGM2, ALPP, UQCRFS1, SLC20A2, SLCO2A1, HPD, ALDH1L1, PCCA, MOGAT1, ACACA, AMY2A, PIK3R3, ALG6, DGUOK, CD38, ALOX12B, BLVRB, PDHB, ALDH5A1, HS3ST3A1, NT5C2, SDS, GALNT8, GPX1, B3GNT4, NPR1, ME2, SCD5, IDH2, SLC25A18, PIGZ, PRODH, SCP2, GUCY2F, COX5A, MGAT4A, UGT2B28, ARSB, GANC, SULT1E1, GLRX, DGKG, TPK1, PRPS1L1, IPMK, GOT1, SLC8A3, PLA2G3, PIGP, PAFAH2, TM7SF2, GALNS, GCNT3, ST3GAL6, MVK, PLCXD2, PIGS, ENTPD6, MTR, UQCRH, EXTL1, COX7A2L, ELOVL7, AMDHD2, GART, CYP39A1, GMPR2, GYS1, BBOX1, MAN1A1, SLC25A21, PLA2G2D, AASS, AGA, CYP3A43, SLC6A6, SLC25A20, ATP6V0A1, ACOT2, SLC1A2, IVD, HSD3B1, PRODH2, SLC5A3, PFKFB4, PLA2G2E, COMTD1, CHSY3, FPGS, AMD1, MTHFD2, GNPAT, A4GALT, HKDC1, UCP1, MMUT, PDE6G, PIK3C2G, PDE1A, GALE, ALDH3A1, CKMT1B, DGKA, SLC34A2, SLCO1A2, INPPL1, CYP2C19, SLC27A2, PDE6B, TREH, SLC1A6, PIGC, AOC2, ALG5, MOXD1, ATP6V0A2, G6PD, G6PC3, ENO2, PIGB, NEU2, SLC6A4, NDUFS3, GPD1, GUCY1B1, NDST1, SLC43A2, NDUFB3, SLC19A1, SLC4A4, SLC18A2, GALC, GALNT10, TYRP1, ATP8A1, SLC35A3, ALDH1A3, HS6ST3, SUCLG1, DGKE, ALG2, SHMT2, SLC5A7, MGST2, NOS1, ENO1, PRDX2, ABO, SLC35A2, ENGASE, ST6GALNAC5, GLO1, SLC1A5, GAPDH, KHK, PYCR2, GNPNAT1, HAO1, PC, SLC17A1, ALDH1B1, SLC9A4, DGKD, NDUFS5, RDH10, ALPI, NDUFA5, ADH1C, SRD5A2, B4GALT7, RPN2, PIK3CG, PLD1, ALOX15, PGAP1, NDUFB9, NUDT5, ETNK2, PI4K2A, COXFA4, MPI, LTA4H, ALDH4A1, AKR1A1, SLC22A1, ASNS, GALNT3, B3GAT1, VNN1, PLCH2, SLC6A2, CYP11A1, PCYT2, GBGT1, NEU4, CH25H, PLCB4, COX6A2, PIGQ, GPX8, GMPR, LDHC, SPR, SLC24A3, CHIA, PDE4C, PMM2, PLA2G12A, SETD7, DHCR7, TYR, ABCC4, ENPP1, NDUFB4, PGGHG, PGM3, ALG12, CYP2C8, HAGH, CYP24A1, UST, GUCY2D, ASRGL1, ATP5MG, DPYSL2, PIGF, GYG1, DUOX1, OCRL, SLC4A9, SEPHS1, HAL, AMPD2, COX7B, ATP6V1D, PNLIPRP1, NME1, TPO, ACAT2, BHMT2, H6PD, SLC16A2, AMY2B, NME7, SPCS2, HS3ST2, CDS2, ALDH3A2, GAD1, FUCA1, SULT1A1, ABAT, HSD17B7, SULT1A2, PIGM, DHCR24, PLOD1, SPCS1, QPRT, PDE2A, ALG8, AMY1A, SLC22A5, MMAA, ACAD8, ABCB4, ATP4B, PDE9A, ATP2B2, ACMSD, FDFT1, ATP5F1D, AKR1C4, AMACR, ALOX12, SLC18A1, ALAS1, AADAC, IMPDH1, NT5C1B, SUV39H2, DBT, HCCS, NAGA, DDC, CPT1A, SARDH, IDH3B, NDUFA3, ALDH9A1, SPTLC2, GK, ATP6V0D1, SLC9A8, GLRX2, ESD, SAT2, PLCG2, PIGK, CTPS1, ACO2, PLA2G4A, CSAD, SUCLA2, ALDH7A1, FADS3, HMOX1, CYP3A7, SLC12A1, NDUFA8, MAN1B1, HSD17B4, PIK3R5, CTPS2, ATP1B1, CA3, PGAM2, ATP6V1B2, ACAD10, TH, HSD17B3, FTH1, PTEN, CA13, MAT2B, DCT, SLC9A3, ADCY7, SLC6A7, MGST3, HACD1, LSS, SYNJ1, SOD2, PAICS, SLC4A10, GFPT2, DNMT3A, AGXT, ST6GALNAC6, RHBG, SPHK2, ALAS2, PCK1, PCYT1A, CYP2E1, PIGN, ATP6V1H, HACD4, AGPAT1, ELOVL6, CDIPT, GFUS, HEXB, SLC7A11, LDHAL6B, COX7A2, SLC16A3, NME2, CYP2C18, HIBADH, TPH2, GCLM, PTGR3, PRPS2, CA8, DLST, GPT, SLC12A4, INPP1, PLOD2, SLC38A3, HMGCS1, PLPP2, GOT2, GFPT1, PDXK, NADK
Column: MOL2-17-611-s005.xlsx-metabolism_ALL-Metabolism
Caption: all cells in each cancer dataset separately. All gene signatures were listed in Table **S4**  Table S4. Gene set list for ssGSEA analysis  Click here for additional data file

Genes (9): NDC80, CDC20, CCNB1, RRM2, NUF2, PTTG1, BIRC5, TYMS, MKI67
Column: MOL2-17-611-s005.xlsx-All-Unnamed_0
Caption: all cells in each cancer dataset separately. All gene signatures were listed in Table **S4**  Table S4. Gene set list for ssGSEA analysis  Click here for additional data file

Genes (14): NDRG1, P4HA1, ENO1, ADM, PGAM1, ALDOA, CDKN3, SLC2A1, TUBB6, VEGFA, TPI1, LDHA, ACOT7, MIF
Column: MOL2-17-611-s005.xlsx-All-Unnamed_1
Caption: all cells in each cancer dataset separately. All gene signatures were listed in Table **S4**  Table S4. Gene set list for ssGSEA analysis  Click here for additional data file

Genes (22): ENO1, PFKL, GAPDH, HK2, PGK1, SLC2A1, ALDOA, TPI1, HK3, ALDOB, PGAM4, PFKM, GPI, PGAM1, PFKP, ENO2, LDHA, PKLR, PKM, HK1, ENO3, ALDOC
Column: MOL2-17-611-s005.xlsx-All-Unnamed_2
Caption: all cells in each cancer dataset separately. All gene signatures were listed in Table **S4**  Table S4. Gene set list for ssGSEA analysis  Click here for additional data file

Genes (29): IL6, CPB2, MMP1, SFTPC, MMP12, COL11A1, ABI3BP, CXCL13, CTHRC1, FCN3, SPP1, COL6A6, OGN, HHIP, CHRDL1, SFTPD, MAMDC2, WIF1, TNNC1, PCOLCE2, SFTPA2, COL10A1, CD36, S100A12, ADAMTS8, LPL, CXCL2, S100A2, GREM1
Column: MOL2-17-611-s005.xlsx-All-Unnamed_3
Caption: all cells in each cancer dataset separately. All gene signatures were listed in Table **S4**  Table S4. Gene set list for ssGSEA analysis  Click here for additional data file

Genes (200): SERPINE1, MCM7, ITGB5, ELN, COL16A1, GADD45B, IL32, CRLF1, FUCA1, GLIPR1, NOTCH2, IGFBP2, CD59, P3H1, SFRP4, NTM, IGFBP3, PPIB, PLOD1, TGFBR3, COL3A1, TNC, PCOLCE, IL6, FBN1, CXCL1, DKK1, EMP3, GAS1, MMP1, VCAN, VCAM1, MGP, EDIL3, FGF2, AREG, WNT5A, TPM4, COL11A1, CAPG, PCOLCE2, VEGFA, INHBA, FSTL3, NT5E, FSTL1, BMP1, LAMA1, FAP, NID2, CALD1, NNMT, CD44, SNTB1, MATN3, GPC1, MYL9, OXTR, IGFBP4, LGALS1, SAT1, COL1A2, ENO2, MFAP5, POSTN, PFN2, PTX3, DAB2, CCN2, FBLN2, MMP3, CXCL8, TNFRSF11B, PDLIM4, TIMP3, SPOCK1, FBN2, DST, LOXL2, CTHRC1, LOX, ACTA2, MYLK, LAMA3, DCN, TGFB1, HTRA1, GEM, APLP1, SGCB, MAGEE1, PLOD3, PRRX1, EFEMP2, COL6A3, LRRC15, ITGB1, LRP1, TAGLN, ITGB3, FERMT2, DPYSL3, LAMC2, PVR, CCN1, MSX1, PMEPA1, FOXC2, CDH11, COL4A1, TGM2, SLIT2, FBLN1, MMP14, THBS2, WIPF1, ECM1, PDGFRB, CXCL6, BDNF, MEST, LAMA2, ITGA2, PLAUR, ITGAV, FN1, FAS, SGCD, TPM1, FLNA, SDC1, TIMP1, SLIT3, COMP, FMOD, TPM2, BGN, LAMC1, RHOB, SPARC, CADM1, SGCG, GADD45A, IL15, COL12A1, MMP2, CDH6, ANPEP, COL8A2, TNFRSF12A, COL5A1, COL6A2, COLGALT1, SERPINH1, TFPI2, SCG2, GPX7, ITGA5, VIM, SNAI2, GJA1, PRSS2, GREM1, CALU, FZD8, COL7A1, LOXL1, COL1A1, SERPINE2, SLC6A8, THBS1, PLOD2, FBLN5, PMP22, SPP1, ADAM12, TNFAIP3, MATN2, MXRA5, PTHLH, ID2, CDH2, CAP2, QSOX1, LUM, COL4A2, SDC4, ABI3BP, THY1, COL5A2, SFRP1, BASP1, TGFBI, JUN, VEGFC, ECM2, RGS4, COPA, CXCL12, COL5A3
Column: MOL2-17-611-s005.xlsx-Epi-Unnamed_1
Caption: all cells in each cancer dataset separately. All gene signatures were listed in Table **S4**  Table S4. Gene set list for ssGSEA analysis  Click here for additional data file

Genes (12): CD34, ZSCAN4, CD44, MYC, POU5F1, ZFP42, ABCG2, SOX2, PROM1, KLF4, NANOG, CTNNB1
Column: MOL2-17-611-s005.xlsx-Epi-Machine_Learning_Identifies_Stemness_Features_Associated_with_Oncogenic_Dedifferentiation
Caption: all cells in each cancer dataset separately. All gene signatures were listed in Table **S4**  Table S4. Gene set list for ssGSEA analysis  Click here for additional data file

Genes (4): CD163, APOE, SELENOP, MAF
Column: MOL2-17-611-s005.xlsx-Mye-Unnamed_1
Caption: all cells in each cancer dataset separately. All gene signatures were listed in Table **S4**  Table S4. Gene set list for ssGSEA analysis  Click here for additional data file

Genes (19): HLA-DRB3, IDO1, CCR7, IRF1, FCGR1A, CXCL9, IL1A, CCL5, CD40, CXCL10, IRF5, HLA-DRA, KYNU, IL1B, CD86, IL6, CD80, CXCL11, HLA-DRB1
Column: MOL2-17-611-s005.xlsx-Mye-Single-Cell_Map_of_Diverse_Immune_Phenotypes_in_the_Breast_Tumor_Microenvironment
Caption: all cells in each cancer dataset separately. All gene signatures were listed in Table **S4**  Table S4. Gene set list for ssGSEA analysis  Click here for additional data file

Genes (44): VEGFA, CTSB, IL4R, MRC1, CCL18, TGFB1, CD163, FN1, ARG2, VTCN1, CCL20, CCL17, FASLG, LYVE1, PDCD1LG2, TGFB2, CCL13, CD200R1, CCL22, VEGFB, TNFSF8, MMP19, TNFSF12, IL10, CTSA, CD274, TGFB3, CCL4, MARCO, CLEC7A, CSF1R, CTSD, IL1RN, VEGFD, MMP9, IRF4, VEGFC, MSR1, ARG1, CD276, MMP14, EGF, CCL24, FCER2
Column: MOL2-17-611-s005.xlsx-Mye-Unnamed_3
Caption: all cells in each cancer dataset separately. All gene signatures were listed in Table **S4**  Table S4. Gene set list for ssGSEA analysis  Click here for additional data file

Genes (8): ADAM10, IL10, FASLG, TGFB1, CD274, CD47, CCL5, PTGER4
Column: MOL2-17-611-s005.xlsx-Mye-Unnamed_6
Caption: all cells in each cancer dataset separately. All gene signatures were listed in Table **S4**  Table S4. Gene set list for ssGSEA analysis  Click here for additional data file

Genes (5): GLUL, ABAT, GLUD2, ALDH18A1, OAT
Column: MOL2-17-611-s005.xlsx-Mye-Unnamed_7
Caption: all cells in each cancer dataset separately. All gene signatures were listed in Table **S4**  Table S4. Gene set list for ssGSEA analysis  Click here for additional data file

Genes (17): MSR1, CTSB, SLC40A1, CTSZ, CD163, TGFB1, MAF, APOE, CTSA, FUCA1, PLTP, IL10, CCL18, CD68, CTSL, GPNMB, CSF1R
Column: MOL2-17-611-s005.xlsx-Mye-Unnamed_8
Caption: all cells in each cancer dataset separately. All gene signatures were listed in Table **S4**  Table S4. Gene set list for ssGSEA analysis  Click here for additional data file

Genes (8): NRN1, ADAMTS6, GPNMB, SOAT2, NIBAN1, SPRY1, HAVCR2, GADD45B
Column: MOL2-17-611-s005.xlsx-T_cell-Unnamed_0
Caption: all cells in each cancer dataset separately. All gene signatures were listed in Table **S4**  Table S4. Gene set list for ssGSEA analysis  Click here for additional data file

Genes (13): KLRB1, NKG7, GZMA, KLRK1, GNLY, CTSW, IFNG, CST7, GZMB, PRF1, TNFSF10, KLRD1, GZMH
Column: MOL2-17-611-s005.xlsx-T_cell-Unnamed_1
Caption: all cells in each cancer dataset separately. All gene signatures were listed in Table **S4**  Table S4. Gene set list for ssGSEA analysis  Click here for additional data file

Genes (8): PDCD1, CTLA4, CD244, CD274, TIGIT, LAG3, HAVCR2, CD160
Column: MOL2-17-611-s005.xlsx-T_cell-Unnamed_2
Caption: all cells in each cancer dataset separately. All gene signatures were listed in Table **S4**  Table S4. Gene set list for ssGSEA analysis  Click here for additional data file

Genes (25): TNFRSF18, HLA-DRA, LAG3, BTLA, TNFRSF9, CD8B, GZMA, CD27, GZMB, CD8A, PRF1, CD3E, CCR7, CTLA4, LAMP1, CD69, TNFRSF4, CD40LG, EOMES, CD47, FASLG, IFNG, GNLY, IL2RA, ICOS
Column: MOL2-17-611-s005.xlsx-T_cell-Unnamed_3
Caption: all cells in each cancer dataset separately. All gene signatures were listed in Table **S4**  Table S4. Gene set list for ssGSEA analysis  Click here for additional data file

Genes (6): TNFRSF9, CD28, CD226, TNFRSF14, ICOS, TNFRSF25
Column: MOL2-17-611-s005.xlsx-T_cell-Unnamed_4
Caption: all cells in each cancer dataset separately. All gene signatures were listed in Table **S4**  Table S4. Gene set list for ssGSEA analysis  Click here for additional data file

Genes (6): HAVCR2, PDPN, PDCD1, LAG3, TIGIT, PROCR
Column: MOL2-17-611-s005.xlsx-T_cell-Induction_and_transcriptional_regulation_of_the_co-inhibitory_gene_module_in_T_cells
Caption: all cells in each cancer dataset separately. All gene signatures were listed in Table **S4**  Table S4. Gene set list for ssGSEA analysis  Click here for additional data file

Paper: PMC10061288
